Source: Rummagene, which extracts columns of genes from supplementary tables. Genes are given as human symbols even where the study used another organism, and not in the table's order.

Genes (7): FCER1A DEFA1B GATA2 IFIT1 DEFA3 HDC CPA3
Column: 12859_2015_Article_854.nxml--Gene_annotation
Caption: In the light of Inouye’s results [**5**]  LL module and top 10 gene expressions. Identified gene expressions in the top 10 most important variables for the joint variation in the transcriptome. The corresponding genes are shown. Four gene expressions fall into the earlier identifies Lipid-Leukocyte moduleCPA3FCER1AGATA2HDCDEFA1BSNORD13DEFA3IFIT1

Paper: PMC4959391
